Paper: PMC4256266
Source: Rummagene, which extracts columns of genes from supplementary tables. Genes are given as human symbols even where the study used another organism, and not in the table's order.

Column: pgen.1004827.s008.docx-0-Gene_Symbol
Caption: it appears that several subunits of the SECs interact with IKAROS in hematopoietic cells (**Table S3**)  Super Elongation Complex (SEC) and microprocessor components identified by immunoaffinity purification and LC-MS/MS analysis of Flag-HA-IKAROS complexes. False Discovery Rate (FDR): 0%.(DOCX)  Click here for additional data file
Genes (12): SETX RBBP5 SYMPK XRN2 KMT2A WDR5 SETD1A WDR18 ASH2L CGGBP1 HCFC1 WDR82
